Source: Rummagene, which extracts columns of genes from supplementary tables. Genes are given as human symbols even where the study used another organism, and not in the table's order.

Genes (40): AMER1, AR, ARID1B, ARID2, ASXL1, ATM, CBL, CHEK2, DNMT3A, DNMT3B, EGFR, EP300, FAT1, GNAS, GRIN2A, IRS1, KDM5A, KMT2C, KMT2D, MED12, MGA, NCOR1, NF1, NOTCH3, PGR, POLE, PPM1D, PTCH1, PTPRD, PTPRT, RAD21, ROS1, SETD2, SF3B1, SH2B3, SPEN, TET1, TET2, TP53, ZFHX3
Column: NIHMS1541314-supplement-1541314_SourceDataExtFig6.xlsx-Extended_Data_Fig_6b-gene_id

Genes (326): ABL1, ABRAXAS1, ACVR1, AKT1, AKT3, ALK, ALOX12B, AMER1, APC, AR, ARAF, ARID1A, ARID1B, ARID2, ARID5B, ASXL1, ASXL2, ATM, ATR, AURKA, AXIN1, AXIN2, AXL, B2M, BAP1, BARD1, BCL2L1, BCL2L11, BCL6, BCOR, BIRC3, BIVM-ERCC5, BLM, BMPR1A, BRAF, BRCA1, BRCA2, BRD4, BRIP1, CALR, CARD11, CASP8, CBFB, CBL, CCND1, CCND2, CCNE1, CD274, CD276, CD79A, CD79B, CDC73, CDH1, CDK12, CDK4, CDK6, CDK8, CDKN1A, CDKN1B, CDKN2A, CDKN2C, CHEK2, CIC, COP1, CREBBP, CRKL, CSF1R, CSF3R, CTCF, CTLA4, CTNNB1, CUL3, CXCR4, DCUN1D1, DDR2, DICER1, DIS3, DNAJB1, DNMT3A, DNMT3B, EGFR, EIF1AX, EIF4E, ELOC, EP300, EPCAM, EPHA3, EPHA5, EPHA7, EPHB1, ERBB2, ERBB3, ERBB4, ERCC3, ERCC4, ERG, ERRFI1, ESR1, ETV6, EZH2, FANCA, FANCC, FAT1, FBXW7, FGF19, FGF4, FGFR1, FGFR2, FGFR3, FGFR4, FH, FLT1, FLT3, FLT4, FOXA1, FOXO1, FOXP1, FUBP1, FYN, GATA2, GATA3, GLI1, GNA11, GNAS, GPS2, GREM1, GRIN2A, GSK3B, H1-2, H3-4, H3-5, H3C11, H3C2, H3C3, H3C6, HGF, HLA-A, HNF1A, HRAS, ID3, IDH1, IFNGR1, IGF1, IGF1R, IGF2, IKZF1, IL10, IL7R, INHA, INHBA, INPP4A, INPP4B, INSR, IRF4, IRS1, IRS2, JAK1, JAK2, JAK3, JUN, KDM5A, KDM6A, KDR, KEAP1, KIT, KMT2C, KMT2D, KRAS, LATS1, LATS2, MALT1, MAP2K1, MAP2K2, MAP2K4, MAP3K1, MAP3K13, MAP3K14, MAPK1, MAPK3, MAX, MDM2, MDM4, MED12, MEF2B, MEN1, MET, MGA, MITF, MLH1, MPL, MSH2, MSH6, MST1, MST1R, MTOR, MUTYH, MYC, MYCN, MYD88, MYOD1, NBN, NCOA3, NCOR1, NF1, NFE2L2, NFKBIA, NKX2-1, NOTCH1, NOTCH2, NOTCH3, NSD1, NTRK1, NTRK2, NTRK3, PAK1, PAK5, PALB2, PARP1, PAX5, PBRM1, PDCD1, PDGFRA, PDGFRB, PDPK1, PGR, PHOX2B, PIK3C2G, PIK3C3, PIK3CA, PIK3CB, PIK3CD, PIK3CG, PIK3R1, PIK3R2, PIK3R3, PLCG2, PLK2, PMS1, POLD1, POLE, PPM1D, PPP2R1A, PPP6C, PRDM1, PRKN, PTCH1, PTEN, PTPRD, PTPRS, PTPRT, RAD21, RAD50, RAD51B, RAD51D, RAD52, RARA, RASA1, RB1, RECQL4, REL, RET, RHOA, RICTOR, RNF43, ROS1, RPS6KA4, RPS6KB2, RPTOR, RUNX1, SDHA, SDHD, SETD2, SF3B1, SH2B3, SH2D1A, SHQ1, SMAD2, SMAD3, SMAD4, SMARCA4, SMARCB1, SMARCD1, SMO, SOCS1, SOX9, SPEN, SPOP, SRC, SRSF2, STAG2, STAT3, STAT5A, STAT5B, STK11, STK40, SUFU, SUZ12, SYK, TBX3, TCF3, TENT5C, TERT, TET1, TET2, TGFBR1, TGFBR2, TMPRSS2, TNFAIP3, TNFRSF14, TOP1, TP53, TP63, TRAF2, TSC1, TSC2, TSHR, U2AF1, VEGFA, VTCN1, WT1, XIAP, XPO1, XRCC2, YES1, ZFHX3, ZRSR2
Column: NIHMS1541314-supplement-1541314_SourceDataExtFig6.xlsx-Extended_Data_Fig_6c-gene_id; NIHMS1541314-supplement-1541314_SourceDataExtFig6.xlsx-Extended_Data_Fig_6d-gene_id; NIHMS1541314-supplement-1541314_SourceDataFig4.xlsx-Fig_4e-gene_id

Genes (293): ABL1, ABRAXAS1, ACVR1, AKT1, AKT3, ALK, ALOX12B, AMER1, APC, AR, ARAF, ARID1A, ARID1B, ARID2, ARID5B, ASXL1, ASXL2, ATM, ATR, AURKA, AXIN1, AXIN2, AXL, BAP1, BARD1, BCL2L11, BCL6, BCOR, BLM, BMPR1A, BRAF, BRCA1, BRCA2, BRD4, BRIP1, CALR, CARD11, CASP8, CBL, CCND1, CCND3, CCNE1, CD274, CD276, CD79A, CD79B, CDC73, CDH1, CDK12, CDK4, CDK8, CDKN1A, CDKN1B, CDKN2A, CENPA, CHEK2, CIC, COP1, CREBBP, CRKL, CSF1R, CSF3R, CTCF, CTNNB1, CUL3, CXCR4, DCUN1D1, DDR2, DICER1, DNAJB1, DNMT3A, DNMT3B, DOT1L, E2F3, EED, EGFR, EIF4A2, EP300, EPHA3, EPHA5, EPHA7, EPHB1, ERBB2, ERBB3, ERBB4, ERCC2, ERCC4, ERG, ESR1, ETV1, ETV6, EWSR1, EZH2, FANCA, FANCC, FAT1, FBXW7, FGF19, FGF4, FGFR2, FLT1, FLT3, FLT4, FOXA1, FOXO1, FOXP1, FUBP1, FYN, GATA2, GATA3, GLI1, GNAS, GREM1, GRIN2A, H1-2, H2BC5, H3-3A, H3-4, H3C10, H3C11, H3C6, HGF, HNF1A, ICOSLG, IDH1, IGF1R, IL10, IL7R, INHA, INHBA, INPP4A, INPP4B, INSR, IRS1, IRS2, JAK1, JAK2, JAK3, KDM5A, KDM6A, KDR, KEAP1, KIT, KLF4, KMT2C, KMT2D, KRAS, LATS1, LATS2, LMO1, MALT1, MAP2K4, MAP3K1, MAP3K13, MAPK1, MAPK3, MCL1, MDM4, MED12, MEF2B, MEN1, MET, MGA, MLH1, MPL, MSH2, MSH6, MST1, MST1R, MTOR, MUTYH, MYC, MYCL, MYCN, MYD88, NBN, NCOA3, NCOR1, NEGR1, NF1, NFKBIA, NOTCH1, NOTCH2, NOTCH3, NRAS, NSD1, NTRK1, NTRK2, NTRK3, NUP93, PAK1, PAK5, PALB2, PARP1, PAX5, PBRM1, PDCD1, PDGFRA, PDGFRB, PGR, PHOX2B, PIK3C2G, PIK3C3, PIK3CA, PIK3CB, PIK3CD, PIK3CG, PIK3R1, PIK3R2, PIK3R3, PIM1, PLK2, PMS1, PMS2, PNRC1, POLD1, POLE, PPM1D, PPP6C, PRDM1, PRKAR1A, PRKN, PTCH1, PTEN, PTPN11, PTPRD, PTPRS, PTPRT, RAD21, RAD50, RARA, RASA1, RB1, REL, RET, RICTOR, RNF43, ROS1, RPS6KB2, RPTOR, RUNX1, RYBP, SDHA, SETD2, SF3B1, SH2B3, SH2D1A, SHQ1, SMAD2, SMAD3, SMAD4, SMARCA4, SMARCB1, SMARCD1, SMO, SOCS1, SOX17, SOX9, SPEN, SRC, SRSF2, STAG2, STAT3, STAT5B, STK11, STK40, SUZ12, SYK, TBX3, TCF3, TENT5C, TERT, TET1, TET2, TGFBR1, TGFBR2, TMPRSS2, TNFAIP3, TNFRSF14, TOP1, TP53, TP63, TRAF7, TSC1, TSC2, TSHR, U2AF1, VHL, VTCN1, XRCC2, YAP1, ZFHX3, ZRSR2
Column: NIHMS1541314-supplement-1541314_SourceDataExtFig8.xlsx-Extended_Data_Fig_8a-d-1-Hugo_Symbol; NIHMS1541314-supplement-1541314_SourceDataExtFig8.xlsx-Extended_Data_Fig_8a-d-1-SYMBOL; NIHMS1541314-supplement-1541314_Sup_Tab.xlsx-Supplementary_Table_12-Supplementary_Table_12_Somatic_WBC_mutational_data_for_the_prospective_cohort; NIHMS1541314-supplement-1541314_Sup_Tab.xlsx-Supplementary_Table_12-Unnamed_60
Caption: base error rate ranging from 1×10−5 to 3×10−5 (Supplementary Methods, Extended Data Figs. 2–3, **Supplementary Tables 3**)

Genes (43): AMER1, APC, ARID1A, ARID1B, ARID2, ATM, AXIN2, BCOR, BLM, CDKN1B, DICER1, EGFR, EP300, ETV6, FH, FLT3, FOXP1, GNAS, HNF1A, KDM6A, KIT, KMT2C, KMT2D, MAP3K1, MGA, NCOR1, NF1, NOTCH1, NOTCH2, NOTCH3, PARP1, PIK3CA, PTPRT, RAD21, SETD2, SH2B3, SH2D1A, SMARCA4, SOCS1, STK11, TNFAIP3, TP53, ZRSR2
Column: NIHMS1541314-supplement-1541314_Sup_Tab.xlsx-Supplementary_Table_6-Unnamed_1
Caption: base error rate ranging from 1×10−5 to 3×10−5 (Supplementary Methods, Extended Data Figs. 2–3, **Supplementary Tables 3**)

Genes (373): ABL1, ABRAXAS1, ACVR1, AKT1, AKT3, ALK, ALOX12B, AMER1, APC, AR, ARAF, ARID1A, ARID1B, ARID2, ARID5B, ASXL1, ASXL2, ATM, ATR, AURKA, AURKB, AXIN1, AXIN2, AXL, B2M, BAP1, BARD1, BBC3, BCL2L1, BCL2L11, BCL6, BCOR, BIRC3, BLM, BMPR1A, BRAF, BRCA1, BRCA2, BRD4, BRIP1, CALR, CARD11, CASP8, CBFB, CBL, CCND1, CCND2, CCND3, CCNE1, CD274, CD276, CD79A, CD79B, CDC73, CDH1, CDK12, CDK4, CDK6, CDK8, CDKN1A, CDKN1B, CDKN2A, CDKN2B, CDKN2C, CEBPA, CHEK1, CHEK2, CIC, COP1, CREBBP, CRKL, CSF1R, CSF3R, CTCF, CTLA4, CTNNB1, CUL3, CXCR4, DCUN1D1, DDR2, DICER1, DIS3, DNAJB1, DNMT1, DNMT3A, DNMT3B, DOT1L, E2F3, EED, EGFR, EIF1AX, EIF4A2, EIF4E, ELOC, EP300, EPCAM, EPHA3, EPHA5, EPHA7, EPHB1, ERBB2, ERBB3, ERBB4, ERCC2, ERCC3, ERCC4, ERCC5, ERG, ERRFI1, ESR1, ETV1, ETV6, EWSR1, EZH2, FANCA, FANCC, FAT1, FBXW7, FGF19, FGF4, FGFR1, FGFR2, FGFR3, FGFR4, FH, FLCN, FLT1, FLT3, FLT4, FOXA1, FOXO1, FOXP1, FUBP1, FYN, GATA2, GATA3, GLI1, GNA11, GNAQ, GNAS, GPS2, GREM1, GRIN2A, GSK3B, H1-2, H2BC5, H3-3B, H3-4, H3-5, H3C11, H3C12, H3C2, H3C3, H3C4, H3C6, H3C7, H3C8, HGF, HLA-A, HNF1A, HOXB13, HRAS, ID3, IDH1, IFNGR1, IGF1, IGF1R, IGF2, IKZF1, IL10, IL7R, INHA, INHBA, INPP4A, INPP4B, INSR, IRF4, IRS1, IRS2, JAK1, JAK2, JAK3, JUN, KDM5A, KDM6A, KDR, KEAP1, KIT, KLF4, KMT2C, KMT2D, KRAS, LATS1, LATS2, MALT1, MAP2K1, MAP2K2, MAP2K4, MAP3K1, MAP3K13, MAP3K14, MAPK1, MAPK3, MAX, MCL1, MDM2, MDM4, MED12, MEF2B, MEN1, MET, MGA, MITF, MLH1, MPL, MSH2, MSH6, MST1, MST1R, MTOR, MUTYH, MYC, MYCN, MYD88, MYOD1, NAB2, NBN, NCOA3, NCOR1, NF1, NF2, NFE2L2, NFKBIA, NKX2-1, NKX3-1, NOTCH1, NOTCH2, NOTCH3, NRAS, NSD1, NTRK1, NTRK2, NTRK3, NUP93, PAK1, PAK5, PALB2, PARP1, PAX5, PBRM1, PDCD1, PDGFRA, PDGFRB, PDPK1, PGR, PHOX2B, PIK3C2G, PIK3C3, PIK3CA, PIK3CB, PIK3CD, PIK3CG, PIK3R1, PIK3R2, PIK3R3, PIM1, PLCG2, PLK2, PMS1, PNRC1, POLD1, POLE, PPM1D, PPP2R1A, PPP6C, PRDM1, PRKN, PTCH1, PTEN, PTPN11, PTPRD, PTPRS, PTPRT, RAB35, RAD21, RAD50, RAD51B, RAD51C, RAD51D, RAD52, RAD54L, RAF1, RARA, RASA1, RB1, RECQL4, REL, RET, RHEB, RHOA, RICTOR, RIT1, RNF43, ROS1, RPS6KA4, RPS6KB2, RPTOR, RUNX1, SDHA, SDHAF2, SDHB, SDHC, SDHD, SETD2, SF3B1, SH2B3, SH2D1A, SHQ1, SMAD2, SMAD3, SMAD4, SMARCA4, SMARCB1, SMARCD1, SMO, SOCS1, SOX17, SOX2, SOX9, SPEN, SPOP, SRC, SRSF2, STAG2, STAT3, STAT5A, STAT5B, STK11, STK40, SUFU, SUZ12, SYK, TBX3, TCF3, TCF7L2, TENT5C, TERT, TET1, TET2, TGFBR1, TGFBR2, TMPRSS2, TNFAIP3, TNFRSF14, TOP1, TP53, TP63, TRAF2, TRAF7, TSC1, TSC2, TSHR, U2AF1, VEGFA, VTCN1, WT1, XIAP, XPO1, XRCC2, YAP1, YES1, ZFHX3, ZRSR2
Column: NIHMS1541314-supplement-1541314_Sup_Tab.xlsx-Supplementary_Table_11-Supplementary_Table_11_Somatic_cfDNA_mutational_data_for_the_prospective_cohort; NIHMS1541314-supplement-1541314_Sup_Tab.xlsx-Supplementary_Table_11-Unnamed_60
Caption: base error rate ranging from 1×10−5 to 3×10−5 (Supplementary Methods, Extended Data Figs. 2–3, **Supplementary Tables 3**)

Genes (286): ABL1, ABRAXAS1, AKT1, ALK, ALOX12B, AMER1, APC, AR, ARAF, ARID1A, ARID1B, ARID2, ARID5B, ASXL1, ASXL2, ATM, ATR, AXIN1, AXIN2, BAP1, BARD1, BCL2L1, BCL2L11, BCL6, BCOR, BLM, BMPR1A, BRAF, BRCA1, BRCA2, BRD4, BRIP1, CALR, CARD11, CBFB, CBL, CCND1, CCNE1, CD274, CD276, CD79B, CDC73, CDH1, CDK6, CDK8, CDKN1A, CDKN1B, CDKN2A, CDKN2C, CEBPA, CHEK1, CHEK2, CIC, COP1, CREBBP, CSF1R, CSF3R, CTCF, CTNNB1, CUL3, CXCR4, DAXX, DCUN1D1, DDR2, DICER1, DIS3, DNAJB1, DNMT1, DNMT3A, EGFR, EIF1AX, EIF4A2, EIF4E, ELOC, EP300, EPCAM, EPHA3, EPHA5, EPHA7, EPHB1, ERBB2, ERBB3, ERBB4, ERCC2, ERCC4, ERCC5, ERG, ERRFI1, ESR1, ETV6, EZH2, FANCA, FAT1, FGF19, FGF4, FGFR1, FGFR2, FGFR3, FGFR4, FH, FLT1, FLT3, FLT4, FOXA1, FOXO1, FOXP1, FUBP1, FYN, GATA3, GLI1, GNAS, GPS2, GRIN2A, H1-2, H3-4, H3-5, H3C11, H3C2, H3C3, H3C4, H3C8, HGF, HNF1A, HRAS, ICOSLG, ID3, IDH1, IFNGR1, IGF1R, IGF2, IKZF1, IL7R, INHA, INHBA, INPP4A, INPP4B, IRS1, IRS2, JAK1, JAK2, JAK3, JUN, KDM5A, KDM6A, KDR, KEAP1, KIT, KLF4, KMT2C, KMT2D, KRAS, LATS1, MALT1, MAP2K2, MAP2K4, MAP3K1, MAP3K14, MAPK3, MCL1, MDM2, MDM4, MED12, MEN1, MET, MGA, MITF, MLH1, MPL, MSH6, MST1, MST1R, MTOR, MYCL, MYCN, MYOD1, NAB2, NBN, NCOA3, NCOR1, NF1, NF2, NFE2L2, NKX2-1, NOTCH1, NOTCH2, NOTCH3, NOTCH4, NPM1, NSD1, NTRK1, NTRK2, NTRK3, PAK5, PALB2, PARP1, PAX5, PBRM1, PDCD1, PDGFRA, PDGFRB, PDPK1, PGR, PHOX2B, PIK3C2G, PIK3C3, PIK3CA, PIK3CB, PIK3CG, PIK3R1, PIK3R2, PLCG2, PLK2, PMS1, PNRC1, POLE, PPM1D, PRDM1, PRKN, PTCH1, PTEN, PTPRD, PTPRS, PTPRT, RAC1, RAD21, RAD51, RAD51D, RAD54L, RARA, RASA1, RB1, RECQL4, REL, RET, RICTOR, RNF43, ROS1, RPS6KA4, RPS6KB2, RPTOR, RUNX1, SDHA, SETD2, SF3B1, SHQ1, SMAD2, SMAD3, SMAD4, SMARCA4, SMARCD1, SMO, SOX17, SOX2, SOX9, SPEN, SPOP, SRSF2, STAG2, STAT3, STAT5A, STAT5B, STK11, SUFU, SYK, TBX3, TCF3, TCF7L2, TET1, TET2, TGFBR2, TMPRSS2, TNFAIP3, TP53, TP63, TRAF7, TSC1, TSC2, TSHR, VEGFA, WT1, XPO1, XRCC2, YAP1, YES1, ZFHX3, ZRSR2
Column: NIHMS1541314-supplement-1541314_Sup_Tab.xlsx-Supplementary_Table_13-Supplementary_Table_13_Somatic_tumor_tissue_mutational_data_for_the_prospective_cohort; NIHMS1541314-supplement-1541314_Sup_Tab.xlsx-Supplementary_Table_13-Unnamed_60
Caption: base error rate ranging from 1×10−5 to 3×10−5 (Supplementary Methods, Extended Data Figs. 2–3, **Supplementary Tables 3**)

Genes (81): ALK, AMER1, APC, ARID1B, ARID2, ARID5B, ATM, ATR, BCL6, BLM, BMPR1A, BRCA1, CD274, CD79A, DICER1, EGFR, EIF4A2, ELOC, EPHA5, ERBB2, ERBB3, ERBB4, ESR1, FANCA, FAT1, FBXW7, FGFR1, FGFR4, FH, FOXO1, FOXP1, GRIN2A, H3C6, H3C7, IDH1, INPP4B, INSR, JAK1, KIT, KMT2C, KMT2D, KRAS, MAP3K1, MAPK3, MDM4, MED12, MEN1, MGA, MST1R, MYCN, MYOD1, NCOA3, NF2, NFE2L2, NOTCH1, NOTCH2, NSD1, PALB2, PARP1, PBRM1, PDGFRB, PIK3C2G, PIK3CA, PIK3CG, PRDM1, PTPRD, RECQL4, RNF43, RPS6KB2, RPTOR, SETD2, SPEN, SPOP, STAG2, SYK, TET1, TET2, TP53, TP63, U2AF1, YAP1
Column: NIHMS1541314-supplement-1541314_SourceDataFig1.xlsx-Fig_1d-gene_id

Genes (291): ABL1, AKT1, AKT2, AKT3, ALK, ALOX12B, AMER1, APC, AR, ARAF, ARID1A, ARID1B, ARID2, ARID5B, ASXL1, ASXL2, ATM, ATR, AURKB, AXIN1, AXIN2, AXL, B2M, BAP1, BBC3, BCL2L11, BCL6, BCOR, BIRC3, BIVM-ERCC5, BLM, BRCA1, BRCA2, BRD4, BRIP1, CALR, CARD11, CASP8, CBL, CCND3, CD274, CDC73, CDH1, CDK12, CDK6, CDK8, CDKN1B, CDKN2A, CDKN2B, CDKN2C, CHEK2, CIC, COP1, CREBBP, CRKL, CSF1R, CSF3R, CTCF, CTNNB1, CUL3, DCUN1D1, DDR2, DICER1, DNAJB1, DNMT1, DNMT3A, E2F3, EED, EGFL7, EGFR, EIF4A2, ELOC, EP300, EPCAM, EPHA3, EPHA5, EPHA7, EPHB1, ERBB2, ERBB3, ERBB4, ERCC2, ERCC3, ERCC4, ERG, ERRFI1, ESR1, ETV1, ETV6, EWSR1, EZH2, FANCA, FAT1, FBXW7, FGFR2, FGFR3, FGFR4, FH, FLCN, FLT1, FLT3, FLT4, FOXA1, FOXO1, FOXP1, FUBP1, FYN, GATA2, GLI1, GNAQ, GNAS, GPS2, GRIN2A, H1-2, H3-3A, H3C12, H3C2, H3C3, H3C7, H3C8, HGF, HNF1A, HOXB13, IDH1, IDH2, IFNGR1, IL7R, INHA, INPP4A, INPP4B, INSR, IRF4, IRS1, IRS2, JAK1, JAK2, JAK3, JUN, KDM5A, KDM6A, KDR, KEAP1, KIT, KLF4, KMT2C, KMT2D, KRAS, LATS1, LATS2, MAP2K1, MAP2K2, MAP2K4, MAP3K1, MAP3K13, MAP3K14, MAPK1, MAPK3, MAX, MCL1, MDM4, MED12, MEN1, MET, MGA, MLH1, MPL, MSH2, MSH6, MST1, MST1R, MTOR, MYC, MYCN, MYD88, MYOD1, NBN, NCOA3, NCOR1, NF1, NF2, NFE2L2, NKX3-1, NOTCH1, NOTCH2, NOTCH3, NRAS, NSD1, NTRK1, NTRK3, NUP93, PAK1, PAK5, PALB2, PARP1, PBRM1, PDCD1, PDGFRA, PDGFRB, PGR, PIK3C2G, PIK3CA, PIK3CB, PIK3CD, PIK3CG, PIK3R1, PIK3R2, PIK3R3, PIM1, PMS1, PNRC1, POLD1, POLE, PPM1D, PPP2R1A, PPP6C, PRDM1, PRKN, PTCH1, PTEN, PTPN11, PTPRD, PTPRS, PTPRT, RAD21, RAD51B, RAD51C, RAD51D, RAD52, RAD54L, RAF1, RASA1, RB1, RECQL4, REL, RET, RICTOR, RIT1, RNF43, ROS1, RPTOR, RUNX1, SDHA, SDHB, SDHC, SETD2, SF3B1, SH2B3, SMAD2, SMAD3, SMAD4, SMARCA4, SMARCB1, SMARCD1, SMO, SOCS1, SOX17, SOX2, SOX9, SPEN, SPOP, STAG2, STAT5A, STAT5B, STK11, SUZ12, SYK, TBX3, TCF3, TCF7L2, TERT, TET1, TET2, TGFBR1, TGFBR2, TMPRSS2, TNFAIP3, TOP1, TP53, TP63, TRAF2, TRAF7, TSC1, TSC2, VEGFA, VTCN1, WT1, XIAP, XPO1, YES1, ZFHX3, ZRSR2
Column: NIHMS1541314-supplement-1541314_SourceDataFig1.xlsx-Fig_1e-gene_id

Genes (206): ABL1, AKT1, AKT3, ALOX12B, ANKRD11, ARID2, ASXL1, ATM, ATR, AURKA, AURKB, AXIN1, AXIN2, AXL, BAP1, BCL2, BCL2L1, BLM, BRAF, BRCA1, BRCA2, BRD4, BRIP1, CALR, CARD11, CCND1, CCND2, CCND3, CD274, CD79B, CDK12, CDK6, CDKN1A, CDKN2A, CDKN2B, CDKN2C, CHEK2, CIC, CREBBP, CRKL, CXCR4, DDR2, DICER1, DNMT3B, E2F3, EED, ELOC, EPCAM, EPHA3, EPHA7, EPHB1, ERBB2, ERBB4, ERCC4, ERCC5, ERRFI1, ESR1, EZH2, FANCA, FAT1, FGF19, FGF3, FGF4, FGFR1, FGFR2, FGFR3, FH, FLT3, FOXA1, FOXL2, FOXO1, FYN, GATA3, GPS2, GRIN2A, H3-3A, H3-4, H3C11, H3C12, H3C13, H3C14, H3C2, H3C3, H3C6, H3C7, H3C8, HOXB13, ICOSLG, ID3, IGF1R, IKZF1, IL7R, INHA, INPP4B, IRS2, JAK1, JAK2, JUN, KDM5A, KDR, KIT, KMT2C, KRAS, LMO1, MALT1, MAP2K4, MAP3K1, MAP3K14, MAPK1, MAPK3, MCL1, MDM2, MDM4, MEN1, MET, MITF, MRE11, MSH2, MSH6, MTOR, MYC, MYOD1, NBN, NCOA3, NF1, NF2, NFKBIA, NKX2-1, NKX3-1, NOTCH1, NOTCH2, NOTCH3, NPM1, NSD1, NTRK1, NTRK2, NTRK3, PAK1, PALB2, PARP1, PAX5, PBRM1, PDCD1, PDGFRB, PHOX2B, PIK3C2G, PIK3CB, PIK3CD, PIM1, PLCG2, PLK2, PMAIP1, PNRC1, PPM1D, PRDM1, PRKAR1A, PTEN, PTPN11, PTPRD, PTPRS, RAD21, RAD51C, RAD51D, RAD52, RAF1, RARA, RB1, RECQL4, RHEB, RICTOR, RIT1, RNF43, RPS6KB2, RPTOR, SDHA, SDHC, SMAD4, SMARCA4, SMARCB1, SOCS1, SOX17, SOX9, SPEN, SPOP, SRC, STAT3, STAT5A, STAT5B, SUZ12, SYK, TCF3, TENT5C, TERT, TET1, TP63, TRAF2, TRAF7, TSC2, TSHR, VEGFA, VHL, VTCN1, WT1, XPO1, XRCC2, ZFHX3
Column: NIHMS1541314-supplement-1541314_SourceDataExtFig10.xlsx-Extended_Data_Fig_10a-c-2-gene_id

Genes (30): AR, ARID1B, ARID2, ASXL1, ATM, CBL, CHEK2, DNMT3A, EGFR, EP300, FAT1, GNAS, GRIN2A, IRS1, KMT2C, KMT2D, MGA, NF1, PPM1D, PTCH1, PTPRT, RAD21, ROS1, SETD2, SF3B1, SH2B3, TET1, TET2, TP53, ZFHX3
Column: NIHMS1541314-supplement-1541314_SourceDataFig4.xlsx-Fig_4d-gene_id

Genes (98): ABL1, AKT1, AMER1, APC, AR, ARID1A, ARID1B, ASXL1, ASXL2, ATM, AXIN1, AXIN2, BAP1, BCL2L11, BLM, BMPR1A, BRCA1, BRCA2, BRIP1, CALR, CARD11, CBFB, CD274, CD276, CDH1, CDK6, CDK8, CDKN1B, CDKN2A, CIC, CREBBP, CSF1R, CSF3R, CTCF, CTNNB1, DDR2, DIS3, EGFR, EIF1AX, EPHA3, EPHA5, EPHA7, EPHB1, ERBB2, ERBB4, ERCC4, ESR1, EZH2, FAT1, FGFR1, FGFR4, FLT1, FOXA1, FUBP1, GATA3, GRIN2A, HGF, ID3, JAK1, KDM5A, KEAP1, KMT2C, KMT2D, KRAS, MAP3K1, MED12, MPL, MST1R, MTOR, NBN, NCOR1, NF1, NFE2L2, NKX2-1, NOTCH2, NOTCH3, NTRK1, PALB2, PAX5, PIK3CA, PIK3CB, PRDM1, PTEN, PTPRD, PTPRT, RB1, SETD2, SMARCA4, SPOP, STK11, SUFU, TBX3, TGFBR2, TP53, TP63, TSHR, XPO1, ZFHX3
Column: NIHMS1541314-supplement-1541314_SourceDataExtFig5.xlsx-Extended_Data_Fig_5a-gene_id

Genes (325): ABL1, ABRAXAS1, ACVR1, AKT1, AKT3, ALK, ALOX12B, AMER1, APC, AR, ARAF, ARID1A, ARID1B, ARID2, ARID5B, ASXL1, ASXL2, ATM, ATR, AURKB, AXIN1, AXIN2, AXL, B2M, BAP1, BBC3, BCL2L11, BCL6, BCOR, BIRC3, BLM, BMPR1A, BRAF, BRCA1, BRCA2, BRD4, BRIP1, CARD11, CASP8, CBL, CCND2, CCND3, CCNE1, CD274, CD276, CD79A, CDC73, CDH1, CDK12, CDK4, CDK6, CDK8, CDKN1B, CDKN2A, CDKN2B, CEBPA, CHEK2, CIC, COP1, CREBBP, CRKL, CSF1R, CTCF, CTLA4, CTNNB1, CUL3, DCUN1D1, DDR2, DICER1, DIS3, DNAJB1, DNMT1, DNMT3A, DNMT3B, DOT1L, E2F3, EED, EGFR, EIF4A2, ELOC, EP300, EPCAM, EPHA3, EPHA5, EPHA7, EPHB1, ERBB2, ERBB3, ERBB4, ERCC2, ERCC3, ERCC4, ERCC5, ERG, ERRFI1, ESR1, ETV1, ETV6, EWSR1, EZH2, FANCA, FANCC, FAT1, FBXW7, FGF4, FGFR1, FGFR2, FGFR3, FGFR4, FH, FLT1, FLT3, FLT4, FOXA1, FOXO1, FOXP1, FUBP1, GATA2, GLI1, GNAQ, GNAS, GPS2, GREM1, GRIN2A, GSK3B, H1-2, H2BC5, H3-5, H3C12, H3C2, H3C6, H3C7, HNF1A, HOXB13, HRAS, IDH1, IFNGR1, IGF1, IGF1R, IKZF1, IL7R, INHA, INPP4A, INPP4B, INSR, IRF4, IRS1, IRS2, JAK1, JAK2, JAK3, JUN, KDM5A, KDM6A, KDR, KEAP1, KIT, KLF4, KMT2C, KMT2D, KRAS, LATS1, LATS2, MALT1, MAP2K1, MAP2K4, MAP3K1, MAP3K13, MAP3K14, MAPK1, MAPK3, MAX, MCL1, MDM4, MED12, MEF2B, MEN1, MET, MGA, MITF, MLH1, MPL, MSH2, MSH6, MST1, MST1R, MTOR, MUTYH, MYC, MYCN, MYD88, MYOD1, NBN, NCOA3, NCOR1, NF1, NF2, NFE2L2, NKX2-1, NKX3-1, NOTCH1, NOTCH2, NOTCH3, NRAS, NSD1, NTRK1, NTRK2, NTRK3, NUP93, PAK1, PAK5, PALB2, PARP1, PAX5, PBRM1, PDGFRA, PDGFRB, PDPK1, PGR, PHOX2B, PIK3C2G, PIK3C3, PIK3CA, PIK3CB, PIK3CD, PIK3CG, PIK3R1, PIK3R2, PIK3R3, PIM1, PLCG2, PLK2, PMS1, PNRC1, POLD1, POLE, PPM1D, PPP2R1A, PPP6C, PRDM1, PRKN, PTCH1, PTEN, PTPN11, PTPRD, PTPRS, PTPRT, RAB35, RAD21, RAD50, RAD51B, RAD51C, RAD51D, RAD52, RAF1, RARA, RASA1, RB1, RECQL4, REL, RET, RHOA, RICTOR, RIT1, RNF43, ROS1, RPS6KA4, RPS6KB2, RPTOR, RUNX1, SDHA, SDHAF2, SDHB, SDHC, SDHD, SETD2, SF3B1, SH2B3, SMAD2, SMAD3, SMAD4, SMARCA4, SMARCB1, SMARCD1, SMO, SOX17, SOX2, SOX9, SPEN, SPOP, SRC, SRSF2, STAG2, STAT3, STAT5A, STAT5B, STK11, SUFU, SUZ12, SYK, TBX3, TCF3, TENT5C, TERT, TET1, TET2, TGFBR2, TMPRSS2, TOP1, TP53, TP63, TRAF2, TRAF7, TSC1, TSC2, TSHR, U2AF1, VTCN1, XIAP, XPO1, XRCC2, YAP1, YES1, ZFHX3, ZRSR2
Column: NIHMS1541314-supplement-1541314_SourceDataExtFig5.xlsx-Extended_Data_Fig_5b-gene_id

Genes (34): APC, AR, ARID1A, ATM, BLM, CDH1, CTNNB1, EGFR, EPHA3, ERBB2, ERBB4, ESR1, FOXA1, GATA3, JAK1, KDM5A, KEAP1, KMT2D, KRAS, MAP3K1, MTOR, NBN, NCOR1, NF1, PIK3CA, PTEN, PTPRD, PTPRT, RB1, SPOP, STK11, TBX3, TP53, ZFHX3
Column: NIHMS1541314-supplement-1541314_SourceDataFig2.xlsx-Fig_2b-gene_id

Genes (232): ABL1, AKT1, ALK, ALOX12B, AMER1, APC, AR, ARAF, ARID1A, ARID1B, ARID2, ARID5B, ASXL2, ATM, ATR, AXIN1, AXIN2, BAP1, BARD1, BCL2L1, BCL6, BCOR, BLM, BMPR1A, BRAF, BRCA1, BRCA2, BRD4, BRIP1, CALR, CARD11, CBFB, CBL, CCND1, CCNE1, CD274, CD276, CD79B, CDC73, CDH1, CDK6, CDK8, CDKN2A, CDKN2C, CEBPA, CHEK1, CHEK2, CIC, CREBBP, CSF1R, CSF3R, CTCF, CTNNB1, CUL3, DAXX, DCUN1D1, DDR2, DICER1, DIS3, DNAJB1, DNMT1, DNMT3A, EGFR, EIF1AX, EIF4A2, EIF4E, EP300, EPHA3, EPHA5, EPHA7, EPHB1, ERBB2, ERBB4, ERCC4, ERG, ESR1, ETV6, EZH2, FANCA, FAT1, FGF19, FGFR1, FGFR2, FGFR3, FGFR4, FLT1, FLT3, FLT4, FOXA1, FOXO1, FUBP1, FYN, GATA3, GNAS, GRIN2A, H1-2, H3-4, H3C2, HGF, HRAS, ID3, IDH1, IFNGR1, IKZF1, IL7R, INHA, INHBA, INPP4A, INPP4B, IRS1, IRS2, JAK1, JAK2, JAK3, JUN, KDM5A, KDM6A, KDR, KEAP1, KIT, KLF4, KMT2C, KMT2D, KRAS, LATS1, MALT1, MAP2K2, MAP2K4, MAP3K1, MCL1, MDM2, MDM4, MED12, MEN1, MET, MGA, MITF, MPL, MST1R, MTOR, MYCL, MYOD1, NCOA3, NCOR1, NF1, NFE2L2, NKX2-1, NOTCH1, NOTCH3, NTRK1, NTRK2, NTRK3, PAK5, PALB2, PAX5, PBRM1, PDCD1, PDGFRA, PDGFRB, PDPK1, PHOX2B, PIK3C2G, PIK3C3, PIK3CA, PIK3CB, PIK3CG, PIK3R2, PLCG2, PLK2, PMS1, POLE, PPM1D, PRDM1, PRKN, PTCH1, PTEN, PTPRD, PTPRS, PTPRT, RAC1, RAD21, RAD51, RAD51D, RARA, RB1, RECQL4, REL, RET, RICTOR, RNF43, ROS1, RPS6KA4, RPS6KB2, RPTOR, RUNX1, SETD2, SF3B1, SHQ1, SMAD2, SMAD4, SMARCA4, SMARCD1, SMO, SOX17, SOX2, SOX9, SPEN, SPOP, STAG2, STAT3, STAT5A, STAT5B, STK11, SUFU, SYK, TBX3, TCF7L2, TET1, TGFBR2, TMPRSS2, TNFAIP3, TP53, TP63, TSC1, TSC2, TSHR, WT1, XPO1, XRCC2, YES1, ZFHX3, ZRSR2
Column: NIHMS1541314-supplement-1541314_SourceDataFig2.xlsx-Fig_2e-gene_id

Paper: PMC7061455
